Gene lists read by software from the paper's tables and supplementary files (Rummagene). Names were converted to human gene symbols, whatever the organism studied; row order is not kept.

Genes (5): MYC, GCLM, GCLC, NQO1, HMOX1
Column: v1.xml-Table_2-Enzyme

Paper: PMC3342863
